Source: Rummagene, which extracts columns of genes from supplementary tables. Genes are given as human symbols even where the study used another organism, and not in the table's order.

Genes (20): ASPM BUB1 BUB1B CCNA2 CCNB2 CDK1 CENPF CEP55 DLGAP5 HMMR KIF11 KIF20A KIF2C MELK NCAPG NUSAP1 PBK TOP2A TPX2 TTK
Column: CG-26-1-48.nxml-Table_5-Genes; CG-26-1-48.nxml-Table_5-Disease-free_Survival

Genes (20): AFM ANGPTL3 APOA1 APOA5 CLU CP F11 F9 FGA FGB HABP2 HPX HRG KLKB1 NR1H4 PLG PON1 PROS1 SERPINA6 TAT
Column: CG-26-1-48.nxml-Table_6-Genes; CG-26-1-48.nxml-Table_6-Disease-free_Survival

Paper: PMC11793067
